Paper: PMC10011185
Gene lists read by software from the paper's tables and supplementary files (Rummagene). Names were converted to human gene symbols, whatever the organism studied; row order is not kept.

Column: main.nxml--Item; main.nxml--Item_1
Caption: **Table 3**  TFNs and crisp clarified values for the total sampleC1C2C3C4C5C6C7C8
Genes (6): C2, C3, C4A, C5, C6, C7
